Paper: PMC6377385
Gene lists read by software from the paper's tables and supplementary files (Rummagene). Names were converted to human gene symbols, whatever the organism studied; row order is not kept.

Column: mv-v25-93.nxml--Gene
Caption: association with glaucoma. All genes, however, appear to be involved in inflammation or immunity (**Table 5**)  Details of differentially expressed genes, their functions and associated disorders and phenotypes (assessed using VarElect GeneCards®)SIGLEC1C20orf194SLC4A11PROSAPIP1OXTCXCR1CXCR2ARPC2
Genes (8): CXCR2 DNAAF9 LZTS3 SIGLEC1 CXCR1 SLC4A11 ARPC2 OXT
